Paper: PMC4868006
Gene lists read by software from the paper's tables and supplementary files (Rummagene). Names were converted to human gene symbols, whatever the organism studied; row order is not kept.

Column: 13075_2016_Article_1006.nxml--Protein
Caption: with pSS was tested. Nine proteins were statistically extracted by Spearman’s rho test (Table **2**)  Serum proteins positively correlated with ESSDAI score in patients with pSS in first cohort (n = 30)EPHB-2CXCL13CD48β2MGBAFFTNF-R2LAG-3CD163PD-L2
Genes (6): CD48, PDCD1LG2, TNFRSF1B, TNFSF13B, CD163, CXCL13
